Paper: PMC6336197 (part 2 of 2)
Source: Rummagene, which extracts columns of genes from supplementary tables. Genes are given as human symbols even where the study used another organism, and not in the table's order.

Column: NIHMS1515792-supplement-Table_S1.xlsx-Differentially_exp_d_genes-Unnamed_28
Caption: rate [FDR] adjusted (adj.), fold change > 2) between CMPs, MEPs, MKPs, and ERPs (**Table S1**)
Genes (1203): RNASEH2C, THBS1, PPIB, ARPC3, PSMA4, VPS13A, DHX9, TMSB10, KPNB1, SKA3, ALG5, HDAC2, CACYBP, ITGA9, ADAM10, CERKL, UQCRH, GDE1, NUP188, ILRUN, UNG, PGRMC1, GRSF1, SCN9A, ABCC4, MTHFD1, PFN1, IFITM1, BST2, GSR, POLR2L, HSH2D, ARHGEF12, CASP8, H1-10, CHD1L, ZEB1, STAC, HNRNPH1, COPS3, SRSF3, REEP5, HAUS1, EXOSC9, HACD3, SF3B3, SOX4, OTULIN, YTHDF2, PGAM1, STXBP5, PCGF6, ARMC8, CAMK2G, MICU1, VDAC3, CD44, JUP, HSPA8, RGS1, S100A10, CAVIN1, RRM2, TMEM50A, LSM12, PBXIP1, RPL4, FEN1, SERPINE1, TARBP1, RPL30, GPX4, SSB, EBNA1BP2, SCD, TOR1AIP2, TBK1, RNF213, GBP2, HLA-E, HIPK2, PPM1F, SLC25A30, PSMB1, ITGA5, NUSAP1, ELP6, JUN, SGMS1, UBA2, ZNF24, PNISR, FYB1, TPM1, PEAK1, QTMAN, CAPG, KIF20B, RUBCN, EMG1, UFM1, NUDT19, HSD17B4, UBE2G2, DTD1, FAM204A, ITGA4, DNAJC4, RCSD1, PCNA, BCAT1, GPATCH11, AHNAK, SEC11C, PFDN5, RPS21, CLIC1, MCFD2, HMGCS1, CASP10, ELF1, PCCB, SSU72, CNST, UROD, HBD, ZNF44, KALRN, P2RY14, SH3BGRL3, ALOX12, TDG, ZEB2, ROCK2, PABPC3, TNFRSF1A, ARHGAP6, NOL4L, SNRPG, PSMD1, PDZD8, ANXA3, HOXA3, DIPK2A, LEO1, FANCD2, OGA, SMIM26, TNRC18, DAG1, PRDX3, JAML, CARS1, SPX, LTBP1, AXL, NAE1, N4BP2L2, CEBPZ, CENPF, CCT5, TSLIG1, SLC25A27, YOD1, FLNA, MANF, XRCC6, USP10, PRELID3B, PRKAR2B, ATP8B4, MINPP1, STOM, DAB2, HACD1, PAPSS1, TCF7L2, ELP4, CHAF1A, ADCY6, ZNF609, ITGB1, PDLIM5, RBL1, BRK1, LAIR1, XRCC2, NCAPG, GUCY1A1, DRAM1, MAPRE1, KPNA4, EID1, CSTB, CAMTA1, AASS, COX6C, BIN2, HAUS6, SLC24A1, ARHGEF6, HDLBP, PLCB4, RAD51AP1, RAP1B, SNRPD1, SCOC, LPCAT2, SERBP1, PARK7, GIMAP2, FCGR2A, DNAJC9, HSP90B1, RPL11, FTSJ1, PNRC1, CD9, DLC1, RPS4Y1, FANCI, RPIA, TCP11L2, LGALSL, KNL1, MAD2L1, CARD8, CDC20, NPDC1, TRPC6, SOS1, CTPS1, ZC3H12C, SGSM2, DOCK8, CALN1, STAM, SLK, RHOH, FCER1G, KLF6, HLA-DQA2, IGF2BP2, WASF1, PAICS, RPS12, ELMO1, AGO4, HSD17B11, DDIT3, FOS, SIRAL2, MMP2, WDR1, HINT1, OCIAD2, CKAP2L, NFKBIA, UTP4, DAD1, FOXP1, HNRNPA2B1, BROX, FDPS, RNF6, TRIM38, CACNB2, PSMB5, CALD1, PSMB6, GK, UBE2T, CHAF1B, RPL29, NET1, RPF2, RPL12, PKHD1L1, RRP15, PAK1IP1, H1-4, RPS28, MOCS2, FGD5, PDLIM1, MPHOSPH6, COX5A, BIRC5, ABRACL, RGS18, H2BC21, HIGD1A, TIMP3, SELL, VMP1, KCNAB2, DRG1, CD37, PBX1, STRIP2, TPT1, CALCOCO2, EEF1AKMT3, CYTH4, STING1, SNRPC, DDX21, HLA-DPB1, TOB1, DENND4A, BUD31, ZNF367, ABCB1, DYNLL1, HNRNPAB, FLT3, CDC5L, SNCA, CDC7, RPN2, ATP2B1, GTF3C6, PTK2, DBR1, SAT1, UGCG, PABPC1, PDCD10, SRP9, MPHOSPH10, CDK2, DENND5A, RPA2, PTPRC, ORAI1, SESTD1, RFC3, CDV3, DHCR24, CDC6, TAPBP, CAPZA2, RGS10, PPBP, NAXE, MXD1, HSPE1, BCR, CWC22, PGK1, MGLL, MOB1B, SH3BGRL2, WARS1, ITM2C, RPS2, CCND3, CKS1B, TRIM22, RBPMS, STK4, GGCT, SMC3, SRI, KLHDC10, ITGA2B, TYMS, CIITA, SH2B3, CSNK2B, LETM1, CDK4, TMEM87B, TUBG1, SELP, NOG, NUCLEOLIN, GOLPH3L, ETNK1, NPR3, CFAP20, IQGAP1, PLAAT4, SRSF7, PRPF40A, ESAM, RIT1, ZBED5, C11orf58, MKI67, GTF2A2, KLF11, GOLT1B, PECAM1, TCF4, RLIG1, MAGT1, HLA-DRB1, TOP3A, HLA-DQB1, APP, PLXDC2, EIF2S1, POLD2, MDH2, CIAO2A, OGFRL1, RPS8, ARMH1, SLC30A7, CD34, CDC45, ADGRE5, RPS26, EEF2, SLC39A9, MRPL13, TC2N, RAB11FIP1, DTYMK, MBOAT2, WDR49, RPS14, MCM6, H2AZ1, H3-3A, ITPR2, FMNL1, PRDX4, GMPS, PDIA4, ATP2A3, RPL34, ERO1A, TSPYL2, MMAB, PTGER4, CNBP, MTURN, CASP8AP2, ZNF3, GSTO1, CYTH1, GCAT, EREG, GTPBP4, CCDC82, CCT3, ZFP36, MCM5, CHD2, ADGRG6, AEN, RECQL, HSPD1, ING3, AKAP19, RIPOR2, POLE2, PIP4K2A, ID3, ANXA1, ERICH1, RO60, EGR1, PARP1, COXFA4, RPS19BP1, MACIR, ELOVL6, TP53, TIMELESS, MEST, SPTBN1, RPL18, RPL7A, SRPK1, AIMP2, BAALC, SLIRP, NUCKS1, NOP56, RABAC1, PRKDC, MT-ND4L, POMP, TPI1, RPL26, MYO15B, CENPE, TNRC6B, ANP32E, RNF220, ARL4C, PLCB1, DCTPP1, XK, ATP5PF, GNPTAB, IFRD2, EHD2, RGL2, PARVB, DNM3, YEATS4, HOPX, RUNX2, TBP, RAP1GDS1, BANK1, KIF2A, BLM, FHL2, PUS7, HLA-A, RSU1, MTHFD2, DNAJC2, ERH, ABLIM1, DCAF8, ATP5F1B, PSMA5, PLEKHO1, ACVR1, RPL35A, CD52, IPO5, TLN1, G3BP1, GLIPR1, SFXN3, NCAPD3, RPL13, SMC1A, LITAF, MT-ND5, RAP2C, GTF2H1, TTK, DDX18, GMNN, PTBP3, HSP90AB1, TMEM97, NSMCE1, HLTF, HEATR1, CHCHD3, CD84, EXOSC2, MIMS1, PDIA5, CDK2AP1, HAT1, KMT2A, MCL1, NOP58, SH2D3C, MMRN1, TMA16, TIMM17A, KNTC1, HMGN2, PPHLN1, NUDT21, CYFIP2, ATP5MC1, RDH11, U2AF1L4, SEC11A, PSTPIP2, NBPF1, WDR76, SLC1A5, RHEX, JPT1, DAPK1, VBP1, DPH2, VWF, CRHBP, PROM1, LIMCH1, CTTN, YWHAE, RFWD3, DNMT1, EPS15, MPIG6B, RGS14, NAA50, FAM117A, PRTFDC1, TK1, PPP1R12A, HNRNPA3, CSF3R, NIP7, ERBIN, APOL2, ARL1, CHEK1, MRPS17, PLAC8, CENPU, MT-ND2, EIF1AX, BNIP3L, MCM4, COX15, H2AC8, MCM2, NDUFB9, CENPW, FOSB, TMEM64, MCM7, NDUFA8, OGT, CSRNP1, PSMA7, EMP1, SLC43A3, SMC6, CCT6A, TM4SF1, ATP5MC3, IER3IP1, NFIA, PER3, AHI1, CEP104, UBE3A, PPIA, TMBIM6, ZBTB8A, GPR180, UBE2D3, CDC23, NUP153, GSN, CTSB, LY6E, TXNDC9, CAMK1D, RGCC, GUCY1B1, BEX1, PDIA3, BTG2, MNS1, ACTN1, UCP2, PSMD6, PTTG1, PSMB2, NDUFB3, RERE, GPR171, ATP5PB, CARMIL1, H3-5, VIM, ANKMY2, PTGS1, PMF1, USP15, IDS, MAP7, SEC13, TRIM33, TTC27, NONO, AIMP1, BZW1, SSRP1, DUSP1, UTRN, JMJD1C, COL24A1, NAA38, ID1, FERMT3, UBE2L3, ANKRD36C, ZNF83, LYPLA1, CD63, ST6GAL2, RFC2, HNRNPA1L3, CSTF1, ZNHIT6, MYLK, YBX1, USP47, PPP3CA, MPP7, SSR4, LIMS1, GLO1, CD82, PSMB3, PSMG3, EIF3A, IFT52, PRKCH, ANPEP, TUBA1B, FNBP1, BAZ2B, RANBP1, CHID1, RAB27B, UBE2C, TBXAS1, F2RL2, PPP1CB, AZIN1, SSBP2, TPST2, GGNBP2, HMGN5, HLA-DRA, DNAJC3, ZC3H13, IQGAP2, CCT7, SEC61G, EIF5B, HEXIM1, WDR3, ANKRD36, RRM1, USP1, S100A4, COPS8, AFG3L2, ANXA2, MSI2, TRPS1, HLA-DPA1, DHFR, YARS1, CD74, CIAPIN1, MYBL2, FLI1, CPAP, PTPRE, NHP2, NT5C3A, ERG, MCM3, ITGB3, HLA-DQA1, ZNF165, MRPL51, CBFA2T2, GINS2, COX7A2, SSR1, CD53, ZNF217, TNS3, UBR7, ZNF146, ACTR3, PUF60, HMGB2, NCAPG2, C1GALT1C1, CEP152, MYO19, ANKRD28, COMMD6, CALU, STARD4, DST, TPX2, ALS2, STT3A, HAPSTR1, RBM3, LTN1, CBX5, NFIB, RPP30, GOLGA8A, IARS1, LIN7C, THEMIS2, LCP2, DPM1, TGFBRAP1, MRPL3, RAB3D, KAT6B, RBPMS2, YWHAG, MCTP2, ZNF439, SPTAN1, SMIM24, SF3B6, BLOC1S6, DUSP6, TVP23B, TCP1, MATR3, PF4, TMED2, U2AF1, RPL37, TMEM33, DTL, AKAP13, PRIM1, RPS15, KIAA0232, ADAM8, PRKRA, ISCA1, RFC5, PSME2, RPL28, ADRA2A, NDUFB6, TBXA2R, HELLS, TMF1, FLNB, ETV6, PRPS2, MLLT6, NKAIN2, HLA-DMA, NANS, METTL5, TFEC, ZGRF1, SNRPF, DCXR, TIMM21, ANKRD44, LSM5, HNRNPK, SURF4, CALM2, RCC2, PDXK, TNFSF10, GAB3, MT-ND1, HLA-DRB5, CD55, NOP53, RPL36AL, ERGIC1, EMC4, ZBTB20, BRCA2, CTR9, OAZ1, MBNL3, LPIN1, AQR, RSRP1, ATAD2, EPRS1, TUBB, CENPK, ARPC4, C1QBP, FOXN3, CANX, TXNDC17, NREP, BRCA1, CSE1L, BAZ1A, BEX2, DDX1, POLR2E, RHOA, FADS1, CCT2, NME1, HSPH1, XRCC5, HNRNPR, MYO5C, LARS1, GLUL, SAXO6, PUM3, KLF4, PDHB, ENOSF1, RIF1, VRK1, WDHD1, YBX3, RPL36, SLC29A1, LCOR, ACAP1, CMTM6, ABHD5, ACACA, NUP107, HNRNPA0, WDR43, PABPC1L, PPT1, CACUL1, PPIF, CAP1, SLC25A5, PDS5B, PTPN12, GMPR, EIF4E, NUP50, MED12L, ARHGAP30, TNIK, SPINK2, SLC7A1, HTR1F, PABPC4, ARRDC3, DDX41, CYTIP, MLXIP, HGSNAT, ANKRD26, ZWINT, TSN, ARHGAP18, BCL11A, JUND, TKT, ECE1, SAR1A, GFPT1, TMX1, ACAP2, MT-ATP8, TUBA1A, LGALS9, TARBP2, VDAC2, CXCL3, RNPC3, LCP1, TUBA4A, ELOVL7, SVIL, RPS29, PLEK, POLR2D, DNA2, PSMD11, ADGRE2, PCID2, EXO1, MRPS15, PSMD14, AGPAT5, ACER3, NOP2, SOCS2, ENDOD1, FARSB, SKA2, SNRPD3, GLE1, SDCCAG8, BARD1, TFDP1, MEF2C, STARD7, YPEL5, SUPT16H, F13A1, TAL1, ZSCAN18, ERAP2, ORC1, NDUFB2, CHD7, ZFPM1, DNAJC15, ARHGAP21, PSMC4, DHX29, CYCS, TFPI, MLEC, LSP1, RGS16, TXLNA, CLTC, KPNA6, MYL12A, DCBLD2, CCDC171, CFLAR, NDUFAB1, PDE4B, IMP4, RABGAP1, POLE3, SCYL2, SSR3, LDHB, ZNF430, ABCE1, SEL1L3, TMSB4X, RNASEH1, TMED7, SSX2IP, FHL1, STIP1, POLG2, PDGFA, PRC1, R3HDM4, MRPL21, ABCF2, TRPV2, ZFR, LIG1, RASGRP3, PGAM5, ARL8B, ATAD5, MT-ND6, GPI, PARP4, SORL1, GGH, VCL, BMS1, HNRNPC, TMEM126A, ITGAX, CSTF2, RAP2B, MAN2A1, SLC39A7, GATA1, YPEL3, USP39, EPB41L3, YIF1B, ELOC, TAX1BP1, ATP5MJ, NAA20, SRA1, PCNX2, TOX, SMC2, DNAJA1, SRSF10, ANKRD33B, VDAC1, SNRPE, GSTM2, SWAP70, NLRP1, UBASH3B, EVI2B, GP6, ARAP2, PPP4R3B, COX7B, PCLAF, GRK2, PCNP, ALDOA, GBP4, EIF3M, ID2, TIMP1, STARD9, SEC61B, MYH9, SPAG1, YWHAZ, UBE2N, GOLGA8B, DKC1, RPN1, MSRB3, RDX, ZMAT1, NFKBIE, PKIG, KMT2C, ZHX1, CALCRL, CAPZA1, LYN, HPSE, KLF2, SKA1, GIMAP7, CD244, TFB2M, EIF4G2, GRPEL1, FKBP1A, PSMD7, SRPRB, LARP4, CLIC4, ERI1, ZNF521, FAM171B, COPS6, NDUFS6, NLK, TP53BP1, EMB, LRRC47, EXOSC8, SLFN11, GAPT, SLC44A1, PCNT, MPV17L, CHUK, PA2G4, ADAM28, WRN, ZFP36L2, COX17, H1-2, AK6, MSMO1, FBXW4, ZWILCH, SPCS1, NSD2, LARP1, MLLT3, TSPAN2, CLSPN, MTR, MMS22L, EIF4G1, XRN2, NUTF2, MRPL42, NVL, RASGEF1B, GLRX3, FAM120A, TMPO, DPYD, UBE2V2, MBOAT7, MYB, GSPT1, RAN, NAA15, HMGB1, ACTB, ITGA2, ATP2B4, CA2, PDIA6, RPL39, AKT3, LCLAT1, IFT25, SLC30A5, CLEC2B, PCED1A, GP1BA, ERP44, DAAM1, INPP5D, ORC6, MCM10, RPS27, MZB1, RNF125, TARS1, TPP2, NUDC, POLQ, CMC1, ATIC, VAMP2, MTMR2, EIF2S2, KCNK6

Column: NIHMS1515792-supplement-Table_S1.xlsx-Differentially_exp_d_genes-Unnamed_35
Caption: rate [FDR] adjusted (adj.), fold change > 2) between CMPs, MEPs, MKPs, and ERPs (**Table S1**)
Genes (943): GSR, TNFAIP2, COL24A1, GAPT, WEE1, PAWR, MYB, GNAI1, FECH, WDR12, SPTA1, NET1, DHRS3, TMPO, TNFRSF1A, DENND11, TRPV2, ANXA1, ADGRE2, NDUFA8, RASGEF1B, PTTG1, OPTN, ANPEP, ALDH1A1, SF3B6, CD36, STARD7, DAPK1, CCDC88C, PCCB, MTR, CASP6, REEP5, PLA2G12A, METAP2, SPIRE1, LIN7C, EPB41L3, CXCL8, BTG2, TPGS2, ITGA2B, LAT2, TGFBR1, HNRNPC, CDK7, CMAS, PSMA1, ATP5PF, EFHC2, RYR3, TIMM8B, NBAS, AMD1, CDKN1C, SDK2, CD52, MTSS1, POMP, HMGN2, HNRNPAB, UTRN, HAUS6, ERH, CNOT7, MSI2, PFN1, NIPSNAP2, TIMM50, CYSLTR1, PPIP5K2, MCM6, AIMP1, SDCBP, WBP11, ID3, ITGAE, MTHFD2, FXN, CCDC112, ID1, PRKCH, MPHOSPH10, CTNNBL1, THUMPD1, IBTK, SVIL, CDK6, CAPG, XRCC5, MGLL, NOP16, MCL1, ZNF706, SUPT20H, HDAC2, UBAC1, TM4SF1, PIP4K2A, CYLD, HEMGN, CD40LG, AK2, RANBP1, HNRNPA3, NT5C2, HIPK3, KLF4, GGCT, PSMB6, CARD8, RBFA, EMB, NAMPT, HLA-DPA1, CD84, NPAT, NOL8, CNBP, SERPINB1, MTURN, ADAM28, PNN, HOXA3, CALN1, MSN, AHI1, CD55, ACSM1, ADD2, TUBA1A, ITGB1, PTPRC, ARHGAP30, TMA16, PSMF1, FBXO7, ECH1, CSRNP1, SYNGR1, FRG1, ARHGAP9, GRSF1, ZNF440, JPT1, MGST3, GPAT3, HSD17B11, GATA1, CXCL2, POU2F2, PFAS, POLR2L, AHR, DHX9, STRADB, YPEL5, TRMT112, DCAF6, TPM1, RRM1, IKBKB, ZDHHC2, UGGT1, ACSM3, IFI16, ADGRG6, MBOAT7, ENO1, XK, TAL1, NABP1, TRMT10C, ACTG1, RERE, RBL1, RAN, EPRS1, IL6ST, SMC6, S100A10, SLC25A5, EIF4G1, RAB3IP, NDUFA12, AMMECR1, TCF3, RAP2B, YARS1, LST1, PARVG, NUCKS1, IL1B, MTMR6, SSBP1, HMBS, WASHC3, RHAG, TIMP1, RPL4, CXADR, TMEM14C, ABCA5, PDLIM1, CYTIP, CALCOCO2, RNF130, HNRNPLL, VWDE, KIFAP3, P2RX5, ZMIZ1, LRRFIP1, NECAB1, CAMK2G, H3-3A, ATP5MF, MMS22L, CAT, GPATCH11, TFPI, MLF2, CDC42BPA, HIF1A, TSPAN2, ZFP36L2, CARMIL1, ARAP2, SNRPB2, CD38, ZNF44, RBPMS, NAP1L1, SCN9A, MLLT3, CLEC2B, ATP5MC1, MAFF, JUP, MRPL14, PA2G4, ZNF431, SSRP1, VAPA, MIDEAS, CAPRIN2, CALM2, CCDC175, PKIG, PLIN2, CAMK1D, CRLS1, MOB1B, IQGAP2, TCF7L2, INPP5D, CNST, ANK1, NSD3, GUF1, DOCK8, LETM1, BIN2, CD9, RABGAP1, RUVBL2, ZNF165, GOT2, TDG, GLE1, MICAL2, ABCB1, PRKDC, KCNAB2, AKT3, ELOVL5, TIPARP, PPFIBP1, MAP7, NADK2, MYO5A, TFEC, PSMG1, ARMH1, MTHFR, CARF, ARHGAP27, DTL, SMC3, ELL2, TRPS1, VIM, GLIPR1, SSBP2, CLU, TXNIP, SPTLC2, YBX1, RFLNB, COX5A, CDKN2AIP, SPTBN1, MCM3, NMI, REXO2, ELMO1, SLC25A37, H2AZ1, UPF3A, ALAD, TYW1, TKT, SUB1, ATP5IF1, HLA-DRB5, MYH10, NAV1, ZNF430, VBP1, JAK3, PPP3CA, NAA38, SMC1A, TGFBRAP1, GNL3, WRN, RNF213, PIP5K1B, ROBO3, IDS, HDC, FHL1, MEIS1, METTL5, CSF2RB, SERTAD2, PSME2, NDEL1, EEF1B2, GTPBP4, NAXE, ATF3, EIF3A, SERPINB6, SLC39A8, PSMA4, TMX1, IFRD1, SNRPG, SRSF10, MDN1, HLTF, MRPL3, MGST2, RHEX, GSE1, TNFSF10, MCM2, LARP1, NKAIN2, BAALC, LDB1, HSPE1, HSPD1, CIAO2A, TFRC, JARID2, RAB3D, RALA, MTHFD1, RIPOR2, SLTM, MINPP1, MAFG, ZEB2, EMC1, TSPYL2, NFIA, PDHB, PPA2, TAOK3, ERGIC1, ABCE1, CYFIP2, TIMM17A, BST2, TRAPPC4, RGS2, NPR3, GNG5, MCTP1, FNBP1, MZB1, DEPP1, LPIN1, HNRNPD, HMGB3, DUSP6, ZCCHC2, LPCAT2, CENPE, APOBEC3C, SNX5, NRIP1, FXYD5, KMT2A, SAMD9L, JAML, TCF4, STAM, ATG3, TNS3, DPYSL3, DOCK11, ZNF662, RPSA, CACNB2, HLA-DPB1, CMC1, LARS1, CRIP2, SERINC5, KCNH2, FCER1A, NDUFB6, SERPINI2, PLCB1, EXOSC5, LYAR, SFXN3, CD109, FOSB, HLA-A, ZNF3, SNRPC, NDUFB9, HELLS, ZNF146, ADGRE5, HTR1F, JUN, EIF1AX, PAK1IP1, ZFP36L1, CCT7, SRP19, MIMS2, MAP4K4, TP53, NCF4, NPDC1, DMXL2, CMPK1, GAR1, PROM1, HMGB2, GLUL, KNTC1, NDUFB2, PHACTR1, DENND5A, G3BP1, UQCRQ, ARHGEF6, UROD, IL18, ASAP1, DLC1, ODC1, SV2A, GTF2A2, SLC2A3, DPYD, CENPU, KIT, FBL, DST, SIK3, TMSB10, ZNF451, TMSB4X, CD44, FAHD1, TMEM126A, STN1, BLOC1S5, MSRB3, CSF3R, ITGAL, FBXO3, DUSP1, CARD19, SNRPD3, EGR1, EIF1AY, DAD1, SOCS2, RNPS1, PHACTR4, TTC1, CSGALNACT2, NONO, NLRP1, PDCD4, NPM1, NINJ1, ABCC5, DNAJC6, EREG, EXOSC9, ZNF185, TLE4, MBD4, TRIB2, POGLUT1, HLA-DQA1, MED1, ARL4C, TRAPPC6B, FGD5, C1QBP, PPT2, RPF2, TOP2B, SMS, RGCC, EIF5B, TTI1, RREB1, MCM5, SPAG1, DAAM1, PTBP1, NAA15, TP53INP1, ELK3, PTPN6, DPH7, ATP7B, CBL, TRUB2, DECR1, ACTR10, COX5B, PSMB1, ANGPT1, CFI, PBXIP1, SEL1L3, NOG, HPS4, HDAC7, U2SURP, FKBP4, SDHAF3, EIF4E3, PRMT2, KEL, TRIM38, CRIM1, AHNAK, ABCC4, ENY2, RSRC1, AXL, RBM25, DYNLT5, LRPPRC, SCAPER, MT-CO2, TPM4, ZMYND8, DENND10, AKAP13, PKM, CD69, ATP5MJ, PIM2, TMEM14B, A2M, NDUFA3, PDCD10, HLA-DMB, ATP5MC3, ABLIM1, CRHBP, TOB1, TACC1, TSC22D3, RIOK1, NFKBIE, TAF9, CNRIP1, KIF13A, MMP2, ANKRD27, GBP5, MRPL19, NDUFC2, NDUFAF3, MYC, SCOC, ID2, NANS, PCNA, HSPH1, WDR49, CELF2, CYTH4, MIDN, PLEKHO1, TFR2, CCDC14, RHOC, STARD9, EIF5A, CCT2, MYO5C, MICAL1, AIF1, PRKAA1, IARS1, COX17, FOXRED2, RGL2, RPL22L1, EIF4G2, PDZD8, SPTAN1, GBGT1, THG1L, AGTR1, IVNS1ABP, PTGS2, ZYX, SLC25A27, GCLC, CHMP2A, KLF1, NAT10, AK6, DDI2, FARSA, ATP8A1, HMGA2, DNPH1, LAIR1, SSB, NFAT5, GALNT10, ITM2C, SORL1, TIMM13, SEMA3C, GBP2, TFDP1, MDH2, SGPP1, PARP1, STK10, SLCO3A1, FOS, VPS13A, SLC12A6, ATP5F1B, CIITA, HGSNAT, EIF4E, ITPR2, SOX4, CD74, PTGER4, SPINK2, NFKBIZ, TNRC6B, THOC2, FAM171B, KLF10, PRKAR2B, PARP9, SMC2, BAZ2A, SNRPF, HLA-DRB1, SIPA1L1, PDE4D, NDUFS5, MRPS17, NUP98, HLA-DOA, TBC1D1, RIPOR3, SRPK1, BCR, TAGLN2, NDUFAF2, PSMD6, ZFP36, INTS7, CASP3, LIMCH1, RGS1, KLHL5, SERPING1, NOSIP, U2AF1L4, PUS7, ENOSF1, TRNAU1AP, SLC66A3, ATP2B1, ATP8B4, USP1, AASS, SLC14A1, SORD, ARPC1B, BEX1, PSMD4, PSMB2, HIGD1A, IFITM1, EPGN, PTPRE, SF3B3, PAICS, GATA3, HDAC9, ANTXR2, MPC2, KIF20B, ELOVL6, CBLL1, S100A6, ARHGEF12, SMARCC1, SELL, CKS2, UBE2D3, SMIM10, COX6C, SLC25A38, PCLAF, NHP2, CCT6A, CDC5L, SH2D3C, PPIA, MARCKSL1, ANAPC5, CEP95, MRPS25, GSTM2, GPATCH4, MPST, HMGA1, PTK2B, NFKBIA, ORC4, APOC1, STMN1, PRDX2, SMIM3, SMIM14, ABCA1, USP12, HOPX, SH3BGRL3, SPTBN2, ARHGAP25, PLXNC1, EVI2B, SERPINE2, DPYSL2, MRPL13, SNRPD1, TAPBP, SUPT16H, NUCLEOLIN, CANX, PCNX2, ARMC8, S100A4, KLF6, CSNK2B, HACD1, MDK, RAD23B, TINF2, CERT1, PPP1R15A, RIPOR1, APP, SPN, EPSTI1, TMEM230, ERG, CSF1, PHF6, ZNFX1, HNRNPK, RAD50, GIMAP2, CENPK, PLEKHA5, NUP107, ARPC2, TMEM167A, TCP11L2, MACROH2A1, RASSF2, ADGRG1, FAM178B, PECAM1, NOP58, B3GNT5, EMP1, ITGA9, LGALS1, CHD1L, MRPL21, F2RL2, AFMID, GUCY1A1, GNG11, CYTH1, FLNB, ATIC, ETV6, LXN, CBX3, HLA-DQA2, KLF2, ANKRD44, ATP2B4, FHL2, ACAT1, LITAF, POLD2, GDE1, SMIM24, SLC40A1, DNAJC8, GBP4, HES1, INSIG1, RFX7, ARMC1, CA1, LSM5, TUBB, LAPTM5, IFT25, B3GNT2, VPS8, RIF1, NME1, GRIPAP1, SLIRP, HSPA8, CCT3, HBS1L, DUSP3, SYTL4, PSMB4, ITGAX, PSMD2, IFITM2, VAV3, KIAA1586, NDUFA5, ZNF385D, SH3RF1, DRAM1, MACF1, NEDD4L, MBOAT2, IFITM3, FLI1, SLF1, ALG5, VCL, ZNF714, WDR43, LSM12, MRPS15, PPM1F, PRDX3, PRDM2, SEC63, NUDC, TPI1, SERBP1, MPL, PABPC1L, STT3A, POLDIP3, CCDC171, LSP1, HLA-DQB1, RHOBTB3, TYMS, ALS2, GIMAP7, PHF21A, MMRN1, HLA-E, BLVRB, FLT3, HMGB1, PDE4B, BHLHE40, NBPF1, DRG1, CDH1, SLC9A7, CHEK1, HLA-DMA, INPP4B, PFDN2, CENPF, TRIM22, SSX2IP, PCDH9, TTLL12, NHSL2, DOP1A, MCM4, HLA-DRA, PLAAT4, HMGN5, RAB34, CD37, YBX3, CD34, STING1, SERINC3, NDUFAB1, STX12, RABAC1, MAP1A, PABPC4
